Paper: PMC11169293
Gene lists read by software from the paper's tables and supplementary files (Rummagene). Names were converted to human gene symbols, whatever the organism studied; row order is not kept.

Column: 41598_2024_64375_MOESM1_ESM.docx-0-Gene
Genes (11): NOTCH4, NOTCH1, HES1, RND1, ACTB, DLL4, NRARP, HEY2, UNC5B, GAPDH, HEY1
